Paper: PMC9162918
Gene lists read by software from the paper's tables and supplementary files (Rummagene). Names were converted to human gene symbols, whatever the organism studied; row order is not kept.

Column: 41375_2022_1590_MOESM4_ESM.xlsx-Whole_List-Unnamed_2; 41375_2022_1590_MOESM4_ESM.xlsx-Human_Homologs-Unnamed_2; 41375_2022_1590_MOESM4_ESM.xlsx-Genes_shown_in_Figure_2-Unnamed_2
Caption: STAT5 downstream target genes, such as cish or serpinc1 (Fig. 4A and Supplementary Table **3**)  Supplementary Table 3
Genes (156): INSM1 KCNN2 SACK1F CTC1 CFAP92 GRTP1 IL17RA ADD2 PTGER4 HBE1 EFCAB11 PPP1R3D MS4A4A NSMF TMPRSS2 PLPP3 OXR1 LIMS4 PSTK MMP8 MGAT4B CCDC125 ZNF568 PTPDC1 CENPS-CORT SKA1 MEF2C SERPINB1 RIPOR3 DGKZ KEAP1 ALAS2 MGST1 FGGY EED CA2 NPNT FAM78B SH3PXD2B FEM1C GATC MT-ND6 CASKIN1 KCNB2 RFWD3 HES1 DNASE1L3 ABHD8 BMP3 IKBKE GPR19 SAT1 NLRX1 TBC1D9B FAM114A1 NDUFAF3 CYP17A1 NUGGC NSDHL ABI1 KRT17 PPP1R3B GP1BB FKBP5 CCDC134 SPRY2 MCOLN2 KCNH7 ENTPD8 BLVRB TEC CENPP SLC6A12 SLC22A2 JAKMIP1 GLRX NAB1 CDH17 CCN1 FZD10 PAQR3 ADGRE5 FZD6 MRPL20 FANCM MYC WDR20 FOXL2 PAPSS2 FAH DDC CDKN2C PRELID3B DUSP29 PDGFB DGLUCY IDH1 LPAR2 CLEC3A EMC4 DHDH GSR SYCP1 RMDN1 LMO7 NFKBIZ CAPN2 HDDC2 UBXN4 NHSL2 CISH TMC2 NCF1 SERPINE2 ITGA6 TAB1 HBZ DTWD2 MFAP4 CLDN4 TPMT ACY3 PTPN22 TACO1 CNOT12 TRPA1 MYRIP AMPD2 SYTL3 MB NEU3 LOXL2 FBP1 SYNGR2 NTN4 ALDH2 EHBP1L1 ZNF628 SLC4A1 XPR1 CEBPD SRPK2 SERPINC1 CGAS BCO1 G6PC1 FSTL1 ACTN1 CD44 DHRS13 IKBIP CYP3A4 ANXA11 TSPO CRLF1 FRY
